Paper: PMC2346557
Source: Rummagene, which extracts columns of genes from supplementary tables. Genes are given as human symbols even where the study used another organism, and not in the table's order.

Column: pgen.1000069.s005.doc-0-Gene
Caption: lines examined, 19 lines showed good correlation between rtTA and the endogenous gene's expression (**Table S2**)  Comparison of rtTA and endogenous gene by RT-PCR in 26 KO lines.(0.07 MB DOC)  Click here for additional data file
Genes (23): ACKR5, ADGRG1, AVPR1A, CYSLTR2, F8, GALR2, GLP2R, GPR161, GPR19, GPR20, GPR39, GPR63, GPR85, HRH3, KISS1R, LGR6, LPAR6, MC1R, NTSR2, P2RY6, PTGDR2, SSTR5, TRHR
